Paper: PMC11552377
Source: Rummagene, which extracts columns of genes from supplementary tables. Genes are given as human symbols even where the study used another organism, and not in the table's order.

Column: 12864_2024_Article_10975.nxml-Table_2-Target
Genes (6): WT1, BCL2L11, ABL1, STAT3, IRF4, CD5
